Gene lists read by software from the paper's tables and supplementary files (Rummagene). Names were converted to human gene symbols, whatever the organism studied; row order is not kept.

Genes (7): HADHA ANGPTL4 GAPDH PLIN2 PCK2 HMGCS2 FABP1
Column: 1478-1336-3-3.nxml--Gene
Caption: of each cell sample using the SuperScript™ First-Strand Synthesis System for RT-PCR (Invitrogen) with oligo(dT)1**2**  Primers used for Real-Time PCR Analysis. Sequences of forward (For.) and reverse (Rev.) primer for each target are shown. Sequences are 5' to 3'ADRPANGPTL4CLAMP/PDZK1HADHAHMGCS2GAPDHL-FABPMCADPEPCKPPARαPPARδPPARγ1PPARγ2

Paper: PMC1262764
